Gene lists read by software from the paper's tables and supplementary files (Rummagene). Names were converted to human gene symbols, whatever the organism studied; row order is not kept.

Genes (7): SLC18A2, SLC9A3, SLC7A11, SLC5A1, SLC16A1, SLC6A9, SLC3A2
Column: main.nxml-Table_3-SLC_name

Paper: PMC11112377
